Source: Rummagene, which extracts columns of genes from supplementary tables. Genes are given as human symbols even where the study used another organism, and not in the table's order.

Genes (17): LEFTY2 ATRNL1 DES CHRDL1 PAEP KRT6A SPRR3 PAGE4 ZCCHC12 GPR15LG ADH1B SPRR2E CLCA2 CRNN LY6D KRT5 SERPINB13
Column: ZhongNanDaXueXueBaoYiXueBan-49-7-1093.nxml-表2-基因名称

Genes (19): LY6D CRNN SPRR2E ACTG2 MFAP5 ADH1B ATRNL1 KRT5 ZCCHC12 CHRDL1 CLCA2 LEFTY2 KRT6A KRT6C DES GPR15LG SPRR3 SERPINB13 PAEP
Column: ZhongNanDaXueXueBaoYiXueBan-49-7-1093.nxml-表3-基因名称

Paper: PMC11495978
